Paper: PMC7770168
Gene lists read by software from the paper's tables and supplementary files (Rummagene). Names were converted to human gene symbols, whatever the organism studied; row order is not kept.

Column: Table_1.DOCX-0-Target
Caption: MasterMix (Aidlab, Beijing, China), 1 μL each forward and reverse primers (referred to NC_000845.1, **Supplementary Table 1**)  Primers for detections of mitochondrial genome sequences, mtDNA copy number, and mRNA expressions  Click here for additional data file
Genes (11): FSHR, TFAM, NRF1, PPARA, GAPDH, TFB1M, ESRRA, ESRRG, MIER1, PPARGC1A, TFB2M
